Paper: PMC10199562
Gene lists read by software from the paper's tables and supplementary files (Rummagene). Names were converted to human gene symbols, whatever the organism studied; row order is not kept.

Column: 13054_2023_Article_4494.nxml--Unnamed_0
Caption: biomarker concentrations of patients with and without persistent MODS are shown in Tables 1, **2**  Development of MODS based on PERSEVERE biomarkersBiomarkers at 4 hGZMBHSP70IL-1αIL-8CCL3CCL4MMP-8Biomarkers at 12 h
Genes (5): CCL3, CCL4, GZMB, HSPA1A, MMP8
